Source: Rummagene, which extracts columns of genes from supplementary tables. Genes are given as human symbols even where the study used another organism, and not in the table's order.

Genes (6): C2 C3 C4A C5 C6 C7
Column: supplementary_table1-5_bbae274.docx-0-CT_Class

Paper: PMC11162299
